Source: Rummagene, which extracts columns of genes from supplementary tables. Genes are given as human symbols even where the study used another organism, and not in the table's order.

Genes (161): KCNJ6, STK35, MBOAT7, TSPAN7, FUT1, PSMD3, KCND1, SLC16A8, DOK6, G6PC3, SPIN3, GDPGP1, ZNF584, HS6ST2, TDRD9, TMEM179, SNRPN, FTO, VPS53, UBE2Z, TMSB4Y, RAC3, LRRC37B, GTSE1, HPS4, ZNF441, HERC1, OSBP2, PKIG, GRP, DUOX2, TRIM72, TTLL12, SMIM17, ATP2A3, CDIPT, KISS1R, SV2B, MIEF1, ZSCAN2, MFSD11, CHRNA4, CCDC106, RMC1, CLIP3, EIF2S3, GFOD2, ZNF534, RASL10B, C19orf73, TMEM59L, PLD6, XK, EIF1AX, KCTD1, EIF2AK4, HEXIM1, XKR7, NOG, INTS6, XBP1, FOXRED2, SPRED3, SSTR3, GGNBP2, PARVB, KCNQ2, ADARB1, GSS, IGSF5, ACACA, NDRG3, SMARCA4, KICS2, RALGAPA1, PPP4R4, SLC43A2, PDK3, ASIC2, NOS2, FLYWCH1, C1GALT1C1, SLC9A6, SCARF2, SEC14L4, TMUB2, PEX26, B3GALT5, NRXN3, CEP170B, TBC1D8B, HS3ST2, RPAIN, NUDT21, SAFB, KPNA3, TMPRSS9, MED26, ZNF223, TLE6, CALB2, MTHFD1, PIP4K2B, MIS18A, LASP1, TRIM9, UBE2S, MTMR4, PBX4, CES3, PANX2, GPRASP1, NMRK2, GGN, ARL17A, FBXL20, TULP2, HAPSTR1, ATP2A2, GPR176, SRP54, RBFA, ACOT8, CDADC1, TPM1, PPP2R1A, ZNF304, EEF1A2, SCAMP5, VAPB, TOM1L2, TUBB3, ZNF541, LENG9, UBOX5, TIAM1, VAPA, RAB3A, SLC35E4, CBLN2, ITFG1, TNFSF9, PORCN, GDAP1L1, PGK1, DOC2A, CACNG3, NUP50, NOTUM, RAB11FIP3, CACNA1I, CABP7, GRIPAP1, CRIP2, AP3B2, MPPED1, DNAJC28, RAB37, PGBDF, MDGA2, ZNF821
Column: elife-70779-fig8-data2.xlsx-Raw_enrichment_results-Unnamed_1374
Caption: of the adjusted p-value of each term. See also Figure 8—source data 1 and **Figure 8—source data 2**  Enrichment results of the genes in the consensus module (colored ‘turquoise’)

Genes (157): OSBP2, KPNA3, PITPNM3, ADSL, KCNQ2, SIRAL2, CEP170B, HEXIM2, ST8SIA2, LASP1, URB1, HOMER2, DHRS11, CACNA1I, TMEM272, TMC2, ASPG, MC4R, ADNP2, DLEU7, ATXN7L3, RAC3, PHOSPHO1, DISP2, ZNF610, TMEM184B, EIF2AK4, TFE3, PIGQ, DUS1L, EEF1A2, ZNF529, GRIN2A, PCP4, OGFOD1, ATP6AP2, GRIA3, TLCD3B, PLXDC1, DRG2, GNAS, SPIN2B, ZNF180, LANCL3, GEMIN4, SPRED3, BRMS1L, RILP, ZNF749, ZBTB25, SEL1L, FASTKD5, GPRASP2, FRMPD3, LDOC1, MGAT5B, TLE5, TMEM132E, GRIPAP1, ZNF324B, ZKSCAN2, FBXO22, ANKRD29, DNAAF2, POLR2E, CES5A, PHKB, ELFN2, SPC24, HDAC5, ZNF774, GNG2, ZSWIM9, ZNF14, PDE4C, ZNF69, SHF, NLK, EPS8L1, ZNF592, PSMD7, XPOT, INSM2, NSF, CDH2, PPFIA3, TM9SF4, PRDM15, CES4A, MPPED1, PHLPP2, ZNF711, SPNS2, FITM2, BAIAP2L2, DGKE, KCTD17, CNKSR2, PCBP3, TEDC1, SMG8, EDC4, SULT4A1, STMN3, HSD11B1L, TUBA8, ANAPC7, CSNK1G1, RTL6, ZSCAN5B, TUNAR, NAPG, MCOLN1, GABRB3, EBP, USP31, FADS6, GGNBP2, KLHL22, CCDC157, EEF2, GART, RHOT1, NEUROD2, MN1, CACNG2, DENND6B, DRG1, TAFA5, LRRC28, ZSWIM3, SLC35E4, ZNF28, AHNAK2, RDH13, DYNLT3, ZNF843, MMP24OS, LHB, NETO1, CA12, DIRAS1, TMEM38A, PABIR2, FLCN, KREMEN2, RIMS4, TADA2A, RYR1, ZNF835, RASL10A, ZNF628, MSL1, SEZ6L2, KLHL26, SRC, CD226
Column: elife-70779-fig8-data2.xlsx-Raw_enrichment_results-Unnamed_1375
Caption: of the adjusted p-value of each term. See also Figure 8—source data 1 and **Figure 8—source data 2**  Enrichment results of the genes in the consensus module (colored ‘turquoise’)

Genes (156): PDXP, CERK, AKAP5, ZSCAN5A, SBF1, MRM1, TMEM184B, ZNF324, SSTR1, ZNF528, DBNDD1, FGF13, NNAT, AHNAK2, KLHDC2, TSC22D3, GPN3, BUB1B, LSM14B, PPFIA3, AFF2, CAPN12, LIN7B, AFG2B, ZNF382, SULT4A1, RUNDC3A, KNSTRN, LONP2, GNS, ARHGEF9, TBC1D25, KIF3B, SLC17A7, SLC5A2, EARS2, ZNF626, NOP56, KCTD2, GDPD1, MCHR1, LYSMD4, SERINC3, CBARP, SLC37A1, SSBP4, COL6A1, SLC9A5, RAPGEFL1, PI4KA, SIN3B, HROB, PTGR3, UNC45A, GNA11, GPRASP3, FAM174B, LZTS3, JAG2, AKAP1, DNAJC28, ATP7B, RNF152, TIMM22, C14orf132, ATP6AP2, SOCS7, ALG12, TK1, RAB3D, B4GALT6, RAB40C, PIF1, FASN, ALPK3, TSPAN7, CCDC120, SAMD10, PGAP3, SYNJ1, BTBD1, ZNF549, CACNB1, RPA1, PSPN, THOP1, GLG1, PITPNB, RTTN, MYBBP1A, ZNF878, RALGAPA1, CCDC106, SLC5A3, CTSA, MED9, INPP5J, PKMYT1, GNAO1, ATF7IP2, TFF3, PNPLA5, EPS8L1, KRABD4, OSBP2, KLHL34, NIPA2, TMEM143, KCNJ4, DLEU7, ACACA, KIAA0753, FMNL1, ZNF468, ZBTB7A, KCTD13, MYO15A, TMEM191B, HERC1, C2CD4C, MMP24, EIF4ENIF1, RHBDL3, RNASEH2B, TMEM266, LASP1NB, WNT3, DDX28, TOMM34, ZNF821, HS3ST4, XIAP, PPP6R1, TMPRSS6, TMEM97, EEF1A2, GABRA5, NXPH3, CAMSAP3, TXNDC16, NEFH, SIRAL2, TTC39C, GNAL, KCTD17, STMN3, LIG3, CRTC1, ARL2BP, FLRT2, CHM, MAPK3, TFE3, PVR, SEC14L4, TMEM179
Column: elife-70779-fig8-data2.xlsx-Raw_enrichment_results-Unnamed_1376
Caption: of the adjusted p-value of each term. See also Figure 8—source data 1 and **Figure 8—source data 2**  Enrichment results of the genes in the consensus module (colored ‘turquoise’)

Genes (155): ANKRD54, ALOX15, MAP3K14, ZNF335, INPP5J, ZNF845, KRABD4, TMEM185A, UBFD1, BRSK1, ARMC7, PLPPR2, TADA2A, KCNJ4, ALKBH5, PTPRA, FAM216A, EPN1, TUBGCP5, TM6SF1, GSKIP, SLC35E4, NTRK3, FTCD, SSTR3, ZNF563, SYNGR4, STMN3, HNRNPL, DOC2B, DISP2, PNPLA5, RUSF1, JAG2, ZNF582, SMARCA1, XBP1, ACSL4, PGS1, NAP1L3, EIF4ENIF1, WDR13, MTFMT, CABYR, CASK, STAC2, ZNRF1, ACOT9, PISD, SLC30A4, SUGP2, SEC23A, SLC25A17, GALC, PNPLA3, SLC37A1, ZCCHC3, RHBDL1, NUDT14, TOMM40, RPRML, CEP170B, RAD51D, ANKRD24, GALR1, ZNF567, ZNF416, ZNF48, LRRC36, DNAJC5, BRMS1L, GAREM1, DNMT3B, SPTB, AMFR, CELF5, RTN4RL1, PPP6R1, EPX, MOV10L1, SYS1, BEX1, TBC1D30, PSMD11, SLC17A7, ACACA, OCEL1, SHC2, CACNB1, CLEC4G, WIPF2, ELL, LRRC28, LDOC1, TNFRSF11A, RCCD1, JOSD1, CSNK1D, ESRP2, VCPKMT, TAFA5, SLC25A41, YPEL2, RAI1, N4BP1, SNAP29, HLCS, WDR4, SS18L1, SCAF1, PKIG, INTS6, PSMD7, WDR45, C19orf73, SLC9A7, VMA12, TTI1, ZNF554, BAHD1, KDM8, GTSE1, CSNK1G1, LOC122526780, DNAAF9, CLDN6, CBLN2, DGCR6, DOC2A, FAM171A2, ZNF534, THOC5, TMPRSS6, CERS3, PEAK1, GART, ASB16, PSMD3, SPOP, IFNAR1, RNASEH2B, ALG11, APBA2, CIAPIN1, EPOP, CRK, PWWP3A, RBM12, TEKT5, MAPK8IP2, OPRL1, AMER1, CHMP1B, ZNF430, GPR137C
Column: elife-70779-fig8-data2.xlsx-Raw_enrichment_results-Unnamed_1377
Caption: of the adjusted p-value of each term. See also Figure 8—source data 1 and **Figure 8—source data 2**  Enrichment results of the genes in the consensus module (colored ‘turquoise’)

Genes (155): KNSTRN, FBXL20, KPNB1, KRABD5, PNPLA3, MSL1, GPX2, ZNF28, SLC35A2, RPH3AL, FZR1, ELFN2, SARM1, ASXL3, TIMP2, CBLN1, NLE1, APC2, CLEC16A, CDC6, SLC5A3, ELAVL3, ZNRF1, PLA2G15, SHD, AHNAK2, OCRL, RINL, REX1BD, MAGEL2, VRK1, MEIOC, TRAPPC6B, PIF1, DHX40, NSMCE3, LYSMD4, DGCR2, UTP14C, KRABD4, PIP4K2B, ZNF667, PPFIA3, STAC2, WIF1, RASL10A, NUDT14, NETO1, SSTR3, HSD11B2, TLCD3B, MPPE1, HSFX1, WDR24, PISD, ZSCAN2, TMUB2, AVP, CLPTM1, PIGT, JOSD1, CDH7, MIEF2, NECAB3, MADCAM1, PRR36, GRIN2D, TADA2A, CCDC32, ZNF585A, SLC25A23, FBXO27, WDR4, NRSN2, DUSP14, SLC66A2, TMEM272, DNAJC5, SLC32A1, TAF4B, CPT1C, MED31, RIMS4, SLC9A7, SSTR1, CERK, DYRK1A, NUDT21, RTL6, OSBP2, EIF3L, ZC3H7B, SLC7A4, GSG1L, PCNT, DLGAP4, DPH1, ASB7, LINGO1, IL11, SPATA7, ZFP1, GLTPD2, TMEM185A, BABAM1, EIF2S3, LOC102724200, MAGIX, ARMC6, DENND6B, ADISSP, NIPSNAP1, DCTN5, ZNF213, HRH3, CDK16, CTXN2, FAM117A, RTL9, SLC43A2, DEPDC5, TSPOAP1, CDK5R1, ZIK1, MYADM, SLC12A5, TCEAL1, VSTM2B, SYP, GNPNAT1, JPT1, SHANK3, NPTXR, ZNF512B, DHPS, PDCD7, ST13, INTS6, FAM133A, ZNF57, ASB12, BTBD6, PKNOX1, PPTC7, CDKL1, ALG12, CRHR1, ZNF582, SCAF1, FOXK2, ZNF689, POLR2C, TOM1L2, PRC1, MESP1
Column: elife-70779-fig8-data2.xlsx-Raw_enrichment_results-Unnamed_1378
Caption: of the adjusted p-value of each term. See also Figure 8—source data 1 and **Figure 8—source data 2**  Enrichment results of the genes in the consensus module (colored ‘turquoise’)

Genes (154): PDK3, WFDC2, RAB15, CYTH2, ATXN7L3, BMP4, HAP1, CUX2, ATL1, PTGR3, CHP2, CFAP119, ASIC2, DOK4, PRRG3, TNPO2, AP2B1, SYP, CRTC1, NOL4, ZNF667, DBF4B, ATP6V0D1, LOC102724594, FBXO27, ZNF77, OR1F1, CBX6, YWHAH, PAK3, C17orf100, USP11, RILP, TVP23B, DIAPH2, CDK16, PRMT1, YWHAB, CILP, MOV10L1, GGT7, DOK6, TMEM184B, SEC23A, CACNG7, NF2, TTC8, PIM2, PLK5, SPPL2C, GOLGA8H, IDH3A, CLTC, SBF1, CDH22, ADAT1, RPUSD2, TGFBR3L, TMEM191C, FBXL20, SCAF1, VAT1L, BTBD6, GID4, SLC9A7, PDXP, KCTD1, TBKBP1, FBXL16, INPP5J, KAT7, CDC25B, KCNE2, ZNF875, CRIP2, GID8, BCL11B, MTMR4, FSD1, ELFN2, RAB40B, SLC25A42, CLTCL1, CANT1, MTFMT, TEF, RAPGEFL1, HSFX1, ZNF512B, CKAP2, ABHD8, MFSD12, GGA3, IL17RA, LASP1, PLCXD1, ZNF653, PRR14L, LRFN1, LZTS3, ZNF267, AP2A1, TM2D3, GRIP1, CACNA1F, SAMD10, DUT, FBXO33, TBC1D3L, HEATR3, UBE2S, DUSP14, SNN, UTP14A, NUP50, CRB3, ATP7B, MAPK3, RBFA, ZC4H2, TBC1D22A, PKNOX1, DOP1B, ZNF530, CERS3, VPS33B, RTL6, NDRG3, ZNF592, PPP1R16B, DNAL4, ZNF468, B3GALT5, U2AF1, SGSM2, HCN2, AFG3L2, SBK1, NDN, AP1B1, TRIB3, BAHD1, TMEM272, NEUROD2, C19orf12, GEMIN7, SLC7A6, LIAT1, JAG2, MINK1, MESP2, OGFOD1, ZFP28, RANGAP1
Column: elife-70779-fig8-data2.xlsx-Raw_enrichment_results-Unnamed_1379
Caption: of the adjusted p-value of each term. See also Figure 8—source data 1 and **Figure 8—source data 2**  Enrichment results of the genes in the consensus module (colored ‘turquoise’)

Genes (154): MNT, CTSA, SULT1A2, DRG2, TP53TG3D, ZNF48, NEUROD2, GCAT, PDXP, BRAP, SIM2, C2CD4C, ZNF134, RPA1, ZNF845, SACK1G, CHAF1B, UBE2L3, GABRQ, SEPTIN5, YEATS4, PPP1R37, DNAJA4, NMT1, CACNG8, ZC3H7B, ITGA3, PIP5K1C, RRP1B, ASGR1, CCDC32, ZNF263, CPT1C, SAMD10, TRAPPC6B, CYP46A1, TEDC1, RASL10B, TMEM132E, PANX2, PRMT7, WDR44, OTUD7A, PRRG3, DESI1, ASB7, DSN1, TIMM50, ALG11, SNAPC2, TBC1D3L, RTBDN, TP53RK, COPS2, UNC119, DDRGK1, CDH2, NIN, DRP2, LMTK3, RAB9B, ZFP28, TLE6, ATF5, TBCD, KATNB1, PPM1E, LRFN5, MRPL10, CACNB1, POLRMT, RUNDC3A, PGAP3, PTRH2, NUP50, LANCL3, SACK1D, GPHN, TOX3, TAFA5, RBFOX3, GEMIN4, ARHGDIG, TMEM121B, CBX7, NUDT14, ECSIT, TXNDC11, CAMTA2, RTTN, GRB2, TDP1, PPP1R3F, OTUD5, ZNF628, RAD51, ALPK3, HOMER3, MAPT, SUGT1, TNFSF9, RBM11, CHRNA4, LRFN1, USP11, BORCS8, SYN3, GDPGP1, ATP7B, GNG13, CCNE1, ZNF551, CDKN3, SOCS7, ASMT, ZNF41, CDK16, WIPF2, AR, CTCF, DDA1, KLHL10, CDYL2, KCNJ4, AP5S1, YWHAH, SNRPN, VAT1L, MAPRE2, KCNS1, MPND, ZNF570, THOC5, GALR1, NUP93, REXO1, PRKCB, NPTXR, PRR14L, SV2B, SIRAL2, CRIP2, CCDC157, PDCD7, HACD3, ZNF470, TCEA2, GSS, SCRT2, CEP76, ARHGAP36, PCP4, FBXL19, SHANK3
Column: elife-70779-fig8-data2.xlsx-Raw_enrichment_results-Unnamed_1380
Caption: of the adjusted p-value of each term. See also Figure 8—source data 1 and **Figure 8—source data 2**  Enrichment results of the genes in the consensus module (colored ‘turquoise’)

Genes (156): NLRP2, BLOC1S3, EML1, PRDM15, KCNG2, PARD6A, BTBD6, UNC13A, SIM2, UTP14C, ZNF774, CCDC120, BEX5, CHRNA7, PDK2, MMP24OS, YBX2, HECTD4, LRRC37A, MYO15A, NTRK3, SULT2B1, TUBA8, NSDHL, ARSL, RPGRIP1L, MATK, CNMD, GCAT, PSMD3, GABRQ, EIF2S1, LARGE1, RTN4RL1, DEPDC5, SHC2, TSHZ3, ZNF540, GCHFR, ZNF441, GSPT2, DTWD1, CBX8, USP11, SMPD3, CACNA1H, ZNF830, B4GALT6, ASMTL, ARL2BP, KLF16, FGF22, B9D1, SEH1L, CCDC106, QTGAL, TEDC1, TRIM37, FBXO33, TOM1, CBLN2, UBXN6, SYN1, RAD51, TEF, TSPAN7, SNURF, MCOLN1, ZNF470, YPEL1, SRC, SYNGR1, ZSCAN1, ABHD12B, MDGA2, NRIP1, SULT1A1, TIMM50, TM2D3, FAM171A2, STK26, SULF2, EPOP, KCNQ2, PDXK, STX1B, STEEP1, MAP2K1, ZNF41, APPBP2, ALG11, ZNF835, DENND6B, CBX6, CRK, PGBDF, INO80C, GCH1, RFPL2, CACNG3, RNF215, STAC2, ZNF473, USP27X, GNB1L, ZNF689, ANKRD54, ZNF154, CILP, USB1, ADRA1D, PJA1, NCAN, PGAP3, CTXN1, ZC3H7A, GTSE1, NIPSNAP1, MAST1, ZCCHC18, TCEA2, SIRAL2, OPRL1, PAFAH1B1, CDYL2, SREBF2, GNA11, SELENOV, ZFP3, ALG12, SUGP2, CENPN, AP2A1, WFDC2, ZNF331, CRABP1, PGAP6, VPS35, MYRFL, SP6, EVPL, TOP1, CDC6, ACLY, HLCS, ST8SIA2, GPR179, ACBD4, FAM110A, JOSD1, DNAAF9, EPN1, TIGD7, NIPA2, PIGS, PSMC1
Column: elife-70779-fig8-data2.xlsx-Raw_enrichment_results-Unnamed_1381
Caption: of the adjusted p-value of each term. See also Figure 8—source data 1 and **Figure 8—source data 2**  Enrichment results of the genes in the consensus module (colored ‘turquoise’)

Genes (154): FBXL20, HACD3, TMSB15A, WDHD1, RNMT, GPC3, MARK4, RAB11FIP3, SYN1, ZKSCAN2, RNF112, DNAAF2, SIPA1L3, NKRF, GGNBP2, GATD3, YWHAH, FTO, PIP4K2B, CERK, PCDH8, MEIOC, NEURL4, TOM1, CHRNA5, ATF5, PNPO, KCNB1, NF2, SMG8, PSMD3, CSNK1G2, ACOT8, METTL2A, CFAP119, BLCAP, ELK1, OPRL1, SLC39A6, PANX2, SMIM17, CKAP2, SELENOV, PRNP, TFF3, HAPLN4, ZWILCH, RSL1D1, EIF3L, MGAT3, TIPE1, HLCS, SLC43A2, ZNF668, PNMA6F, OR2C1, ARSF, CLCN5, MSL1, SAMD14, PTGIS, ZSCAN5B, ZSCAN18, RTL10, ATRN, ADCYAP1, SCG5, DPH1, TMEM191B, CX3CL1, DNAL4, SLC66A2, ALDOC, MAGED1, TNFRSF13C, TRIM9, ZNF41, DEGS2, TSC22D3, MADCAM1, SEC14L6, TUBGCP5, RASD2, EEF1A2, ALKBH5, ATP6AP2, ZFP90, GFOD2, CMIP, NUP88, CSDC2, CBX4, TPSB2, KRT17, SOCS7, UTP14C, ZNF385C, LIG3, CBX7, CDH13, CALM1, USP25, PEG3, GP6, CENPN, GABRB3, MAP1S, MMP15, KCNMB4, TMEM229B, CAMSAP3, ZNF671, L3MBTL1, PRKCG, NSF, RPH3A, SBF1, SYN3, CRIP2, RAP1GAP2, ZNF69, FAM174B, RSPO4, PNMA3, MAPK1, GALR2, DYRK1A, SPHK2, ANKRD27, ARMC6, NALF2, UQCC1, UNC45A, HEXIM2, WDR45, NETO1, EIF3C, KCNC3, ORC6, LOC102724594, DYRK1B, GCHFR, LRFN5, GAREM1, ARHGDIG, SLC27A2, NLGN4X, ZFR2, CELF5, FARSA, RHOV, ELAVL1, PALM, DET1
Column: elife-70779-fig8-data2.xlsx-Raw_enrichment_results-Unnamed_1382
Caption: of the adjusted p-value of each term. See also Figure 8—source data 1 and **Figure 8—source data 2**  Enrichment results of the genes in the consensus module (colored ‘turquoise’)

Genes (154): PPM1F, BTBD2, FANCM, PRDM15, SMIM45, MESP1, TRIM72, OLFM4, FAM222B, RHOV, CIAPIN1, CHGB, AKAP10, LASP1, RCCD1, KCNH4, CALR, CLEC4G, FMNL1, SYNGR1, GPRASP1, TANGO2, PTPRR, RAD51D, THAP11, EPOP, CKAP2, DYRK1A, TAFA5, HS3ST4, TLK2, DGCR6, FBXL19, RAPGEFL1, WNT3, ACSL4, CDH13, TMEM184B, RBFA, ZNF814, DENND6B, ZSWIM3, ZNF878, TBC1D22A, PGAP6, MAP2K1, NPTXR, ZNF304, DLG3, ZNF749, TMEM74B, PNMA6A, TOX2, MOCOS, TTC7B, KCNN1, BOLA2, GNAO1, PLPPR3, PTGR3, FBXO34, RFPL2, CDH3, NLGN4X, RDH13, RBM11, ARG2, SPATA2, ZNF630, UBE2I, KLHDC2, WARS1, SYN1, LPIN2, CHODL, ZNF329, MAGED4B, ZNF473, PDZD4, TEDC1, FOXRED2, MAPK8IP2, MAGIX, LRRC28, DHRS11, VPS18, SUGT1, EID2B, TM6SF2, HPRT1, SLC25A42, SLC37A1, ARVCF, CACNG7, SPAG4, HAP1, RNF157, MAGEL2, GSPT1, CFAP20, ADAM11, CASK, TDRD12, NNAT, RILP, DESI1, FZR1, SGSM2, SHROOM2, ZNF174, LOC102724594, HDIP1, CHRNA3, ERCC2, CABP7, GABPB1, DBP, PPP1R9B, NFE2L1, NUDT10, DTX1, YPEL2, CAMKK1, RASD2, DPF1, ADAMTS10, GNG2, ESCO1, ZNF780B, STMN3, TBC1D16, RAB40C, SEPTIN6, TINCR, GABRA5, MIEF2, PTGIS, MSL1, MIEF1, ELK1, ATCAY, FMN1, SLC35E4, SLC16A8, GARIN5A, HCN2, MAP2K5, TNK1, ZSCAN5A, RPAIN, ASXL3, AIRE, NECAB2, ADISSP
Column: elife-70779-fig8-data2.xlsx-Raw_enrichment_results-Unnamed_1383
Caption: of the adjusted p-value of each term. See also Figure 8—source data 1 and **Figure 8—source data 2**  Enrichment results of the genes in the consensus module (colored ‘turquoise’)

Genes (154): SPINT2, MAP3K10, FAM156A, SLC38A8, ATP2A3, ADNP2, YJEFN3, L3MBTL2, PCDH20, EPS8L1, EDC4, RASGRF1, NRIP1, KCNC3, CACNG2, ZNF749, SULT1A4, KLK5, ZMYM3, BAIAP3, MAP3K14, PAK3, PRC1, NUDT11, FHOD3, TAFA5, KCNJ4, ACE, SYN3, PRPSAP1, CHAC1, XYLT2, MNT, VSTM2L, CACNG8, PPP1R3F, GPATCH1, SHANK3, RHBDL1, AP3D1, DDX54, RBM12, TANGO6, DHPS, ACACA, SNPH, NECAB2, CNMD, SGSH, GPRASP2, LCTL, CFAP410, FOSB, VPS18, USP22, PABIR2, SUGT1, POLR2A, MESP2, EFTUD2, CDK16, GNAZ, GALR1, SLC35F4, FAABTP, ALG12, LYSMD4, NOL4, PYDC1, VN1R1, NDN, TCF20, ZSCAN1, CDC6, LASP1NB, TANGO2, RAB11FIP3, EEF2, L1CAM, DGCR2, UPF3B, MDGA2, WDR4, GDAP1L1, STS, SKOR1, FTSJ1, CACNB1, NETO2, RTN4R, FLOT2, MAST3, PIP4K2B, FOXRED2, ZNF544, KDM8, MSL3, NCAM2, GINS3, GABRG3, CA11, NLE1, DYRK1B, CDC25B, PORCN, RPS6KA5, POLRMT, PRR36, DNAJC5, HSD11B1L, RPA1, DHX40, STX1B, UBE2Z, AMFR, POLR2C, RAD23A, RPRML, SLC35D4, ZNF582, B4GALT5, NIPA2, ATP6V0A1, SHISA9, RNF215, AKAIN1, ELK1, TVP23B, DMXL2, RDH11, SLC37A1, PPP6R2, CHRM5, TXNDC16, B3GALT5, BMP2, MGAT3, BAIAP2L2, VCPKMT, R3HDM4, MFSD12, TMPRSS6, OSBP2, ZNF317, PNMA6F, WDR25, MEI1, CBX6, IFT38, RAPGEFL1, ACLY, PITPNM3, ZNF335, BCAS4
Column: elife-70779-fig8-data2.xlsx-Raw_enrichment_results-Unnamed_1384
Caption: of the adjusted p-value of each term. See also Figure 8—source data 1 and **Figure 8—source data 2**  Enrichment results of the genes in the consensus module (colored ‘turquoise’)

Genes (160): SNRPN, PPP1R12C, KISS1R, WIPF2, TRPC5, UBE2G1, AAGAB, UNKL, ATP2B3, SUMO3, GSPT2, BCR, APBA2, BEGAIN, GARIN5A, ALG12, PANK2, ADNP, SHROOM2, TMX4, TTI1, JOSD1, DHRS13, ZNF780B, VPS33B, ZNF512B, ZNF843, INPP5J, PIK3R2, ITFG1, RTN2, CERS3, KIAA0753, LARGE1, SLC35E4, COASY, PIP5K1C, SNURF, NDRG4, ZNF530, CNMD, CLTC, ZNF668, SACK1G, SBF1, ZNF667, CHP1, NLRC3, WDR24, SPATA2, CLTCL1, DNAAF2, NONO, WDR4, ZSCAN18, PRPS2, LYSMD2, PHF20, PCDH8, GDPGP1, CHAC1, GPI, RASL10B, CRHR1, MBOAT7, MIEF1, ZBTB7A, ESRP2, RAP1GAP2, NOS2, ZNF584, TMED3, FKBP1A, TGFBR3L, MRTFB, SLC38A8, TUBGCP5, SYT3, CBX7, CATSPERG, RMC1, USP11, TBC1D25, GSG1L, NPIPB12, SLC12A5, KPNB1, SENP3, UBL4A, GPRASP3, FTSJ1, ACTN1, KCNG2, EPB41L3, RTN4R, ZFP28, PHOSPHO1, RRP7A, RNF113A, RANGAP1, CDKL1, U2AF1, KRT23, APP, TRPM2, MAPRE2, LASP1, SREBF2, GPR137C, SSTR3, CDC6, LONP1, PRDM15, FGF22, CORO2B, ASMTL, PIGQ, NUDT21, CELF4, RITA1, HAS3, FGD1, C2CD4C, PBX4, SLC12A6, PLXDC1, KLHL1, RTL8C, ZNF559-ZNF177, JSRP1, CACNG2, STAC2, MOV10L1, UBE2O, CLCN5, TADA2A, ZNF74, KCNH6, ZNF772, USP25, CILP2, TTC9B, IER2, ELFN2, FITM2, EPN3, FBXW9, TRHDE, RTN4RL1, DOK4, GPR68, KLK10, ACBD4, KCNJ4, PORCN, SLC26A11, MBTPS1, FUT1, ARMH4, ZNF385C
Column: elife-70779-fig8-data2.xlsx-Raw_enrichment_results-Unnamed_1385
Caption: of the adjusted p-value of each term. See also Figure 8—source data 1 and **Figure 8—source data 2**  Enrichment results of the genes in the consensus module (colored ‘turquoise’)

Genes (156): P2RX5, ZNF549, FXYD7, IGLON5, ENTREP2, SYN1, CACNA1G, C15orf61, NLRP2, DLK1, PBX4, SMIM10L2B, HSDL1, SIRPA, LOC122526780, SNAPC2, WDR13, SLX9, SEPTIN5, CACNA1A, CHP1, GNG7, FBXL20, PLBD2, JOSD1, TTPAL, KCNH4, GOT2, SLC37A1, MOV10L1, ZNF562, RAB3A, ZNF134, RNF24, HIPK4, SMIM17, ZNF14, NHSL2, CLCN7, SYNGR1, BCAS4, ANKRD24, PLA2G15, SNURF, CACNA1I, CDC6, SLC66A2, NLK, RTF1, PORCN, PALM, PTRH2, DACT1, ANKRD29, MBTPS1, PACSIN2, ZC3H7B, TMOD2, ASPDH, CBARP, KRT17, EBP, ZNF132, CACNB1, PHKB, PANX2, PNCK, KLK5, RUSF1, SYT5, RHOXF1, MAGED1, MOCS3, ASMTL, ASB7, MINAR1, RRP1B, PKNOX1, OSBP2, ATXN7L3B, SAMD10, ZNF774, DNAL4, G6PD, WDR44, SPPL2C, DACH1, ZNF780A, GALNT16, ARK2N, RASD2, RAB40C, SV2B, MAGEL2, ZNF470, SLC32A1, SSTR3, ADAMTS5, GNPNAT1, EIF4ENIF1, TRAP1, TBKBP1, TRAPPC2, OLFM4, ENDOV, CHODL, KLHDC2, SHC2, MAZ, NXPH3, PARN, OGFOD1, TP53RK, PLCB1, EPB41L1, GGN, CDIN1, PCDH8, TULP2, SCARF2, INO80C, CCDC47, TRIM72, DPH1, ZNF74, EFNB3, SBK1, JMJD6, SMIM45, ELFN2, PDXP, FBXL16, MAGEH1, OPA3, HEXIM1, VPREB3, KATNB1, CHTF8, TNPO2, GGNBP2, HCCS, MLLT1, GIT1, GSPT2, MLX, TMEM200C, MYBBP1A, CCDC88C, DUSP14, TJP3, GABRB3, ATL1, ZNF329, SHROOM2, SUMO3, B9D1
Column: elife-70779-fig8-data2.xlsx-Raw_enrichment_results-Unnamed_1386
Caption: of the adjusted p-value of each term. See also Figure 8—source data 1 and **Figure 8—source data 2**  Enrichment results of the genes in the consensus module (colored ‘turquoise’)

Genes (156): PTPRM, GABRA5, CA4, ADAD2, RCCD1, CTXN1, GABRB3, ADNP, MISP, ARK2C, DHDH, TBC1D25, DHRS11, KRT23, SEPTIN3, VCPKMT, ADARB1, SHD, ARVCF, EFNA2, SCARF2, ZNF14, TTLL1, DRG1, PPP1R16B, ITPKA, SLC7A6, SMIM17, SLC39A9, SGSM2, TMEM97, RHBDL1, KCNAB3, U2AF1, MAGED4B, MAST1, USP51, PCSK1N, SPTBN4, RTF1, VSIG10L, NPIPA2, TK1, TCEA2, PDE4C, TM2D3, MAGED1, KLK7, GP6, AP1S2, ALOX15, CORO6, DENND6B, MAP3K10, LRRC37A, CAMKK1, FOXRED2, ZNF630, CA10, MED31, EBP, MAPK8IP3, NCAM2, LEO1, ADCY9, SPOP, SMIM10L2A, MGAT3, KCNC2, TEF, SLC39A6, GLCE, HCN2, TMEM255A, ARNT2, LRRC4B, GNG13, PPP6R1, DLGAP4, SULF2, SGSM1, SKOR1, KCNG1, HEMK2, PCBP3, TBC1D3L, ZNF835, NPTX1, MEIS2, MRPL10, ARL2BP, NIN, CDH8, KLHL22, DMKN, TTC39C, GALR3, ZNF416, RBFA, ATP6V0A1, NPTXR, SPRED3, MSL3, ZCCHC12, STAC2, ELFN2, TRIP11, HSDL1, USB1, RTL1, FMNL1, PANX2, ZNF584, GH1, NSMCE3, ZFR2, ST8SIA2, SULT1A2, UTP4, PRRT2, ANKEF1, PSMD3, OLFM4, LONP2, PIN1, PDZD4, DMWD, STK35, ZNF267, NDN, ZNF93, MRTFA, PSPN, ZSWIM4, IKBKG, SPRING1, THOP1, MZT1, PYDC1, DAAM1, DEPDC5, SERINC3, ADRA1D, RTL5, BMP4, PDXK, WDR4, ARSL, ZNF324B, ZNF551, SLC47A1, RETREG3, HAP1, ZCCHC18, PCDH20, GCAT
Column: elife-70779-fig8-data2.xlsx-Raw_enrichment_results-Unnamed_1387
Caption: of the adjusted p-value of each term. See also Figure 8—source data 1 and **Figure 8—source data 2**  Enrichment results of the genes in the consensus module (colored ‘turquoise’)

Genes (158): PRC1, HAP1, COASY, SHFL, KLHL22, CACNG2, CABYR, ST8SIA5, ARSF, PDXP, HSP90AA1, PGS1, RAB12, TTC9B, GRK3, WFDC1, SPRED1, ADNP2, CSDC2, ZNF132, PRPS2, FTCD, HAS1, FBXL20, TANGO2, ATP9A, SP6, CHGA, NIP7, FAM117A, GABRG3, ARL17A, AKAP10, PLPPR3, SSBP4, MINK1, STEEP1, GABRA5, BEAN1, SNURF, ARHGDIG, ELAVL1, CORO7, SULT1A1, VMA12, ZNF324, MOCS3, PRMT7, PCBP3, EBP, KLK10, NDRG3, JKAMP, TOM1L1, GATD3, RNFT2, ABHD12B, TBC1D25, ZIK1, ZNF154, BRSK1, MAGED4B, KIF23, C17orf100, TTLL12, SPIN3, PCDH20, DNASE1L1, WDR24, FARSA, N4BP1, ATCAY, PCSK1N, PKIG, RDH13, SNAP25, KCNB1, FRMPD4, FGD1, PRPS1, CBX6, CACNA1H, CAPS2, ITPKA, CDIPT, SACK1D, APP, MIEF1, DKC1, KLF5, TUBG1, APPBP2, GALR3, PRNP, MEAK7, ZNF554, FSD1, KLHL1, C1GALT1C1, RRP1B, CHRNA7, CORO2B, FAM174B, LTBP4, NOP56, PEG3, ZNF682, RRP7A, MAP3K14, ALOX12B, ZNF835, CITED1, PALM3, SLC6A4, PDXDC1, ZNF843, APC2, MRM1, TP53TG3D, LHB, MSL1, UPK1A, SLC25A41, EIF4ENIF1, KLK7, PI4KA, ADAD2, PKNOX1, GPR179, MAPK6, GRIK1, CX3CL1, RYR1, ANKRD54, LRRC37A3, ACLY, FAHD1, MMP15, LTK, CDKN3, PPP6R2, CEMIP, MCHR1, ATP2A3, COL6A1, SYAP1, OPRL1, CDKL1, RPTOR, PLEKHD1, YWHAH, SBF1, SLC9A6, MNT, MYPOP, POLRMT, PIM2, MOCOS
Column: elife-70779-fig8-data2.xlsx-Raw_enrichment_results-Unnamed_1388
Caption: of the adjusted p-value of each term. See also Figure 8—source data 1 and **Figure 8—source data 2**  Enrichment results of the genes in the consensus module (colored ‘turquoise’)

Genes (158): PRPS2, RALBP1, ZNF839, NMRK2, ADAMTS10, UCHL3, TSC22D3, RAPGEFL1, NKRF, GABRG3, KCNK15, USP22, TLNRD1, AZU1, UBE2G1, ACLY, MLX, ATL1, USP10, DACH1, RFPL2, RRN3, CFAP20, ASGR1, SLC25A23, OTUD5, ZNF587B, TOP1, BTBD3, MEIOB, FBXL16, PGAP6, NEUROD2, CBX7, XIAP, ATP6AP1, GABRB3, CRHR1, ZBTB45, KCNG1, RAD23A, MAPK8IP2, ZNF530, FAM156A, ZNF556, NSF, ANKRD54, COX11, CAMTA2, MPND, NOVA2, CCDC188, SLC5A2, BCL2L10, SARM1, TSHZ2, GLCE, UBE2I, FHOD3, KLK10, KLHL1, ALOXE3, FGF13, RAP1GAP2, VSIG10L, CMTM1, TBC1D25, VPS35, BCAS3, PTGIS, ELL, C2CD4C, ZNF749, SEZ6L2, DESI1, MOAP1, ZNF626, PROSER3, PNPO, LTK, CHRM5, U2AF1, ZNF615, USP51, SPIN2B, WDR13, PABPC1L2B, APBA2, CIAPIN1, SLC8A3, HDHD2, NOB1, VPS33B, PLK5, CBLN1, MPP1, PI4KA, RBBP7, SNAP29, SBF1, KCNH4, TIMP2, MTCL1, DSN1, ST13, TRIM9, OSBPL8, COL6A1, LOC102724594, RPAP1, GCAT, SHROOM2, RTN1, PISD, EIF3L, PDXK, SUMO3, TSLIG3B, KAT7, CCNP, DNAJA3, TTLL1, EPS8L1, SLC35A2, KCTD17, GLRA2, HRK, PEG3, SEZ6L, ZNF714, C19orf73, NUMBL, NF1, MPPED1, CACNG4, SLC25A17, GCH1, PVALEF, TUBG2, SMPD3, LRRC28, ADAMTS5, LRRC49, PCNT, PTPRA, EIF3C, FGF22, ZNF385C, SOCS7, PRKACA, TIAM1, SLC23A2, IL11, MEAK7, ZNF521, ACACA, ANGPTL6, HNRNPL
Column: elife-70779-fig8-data2.xlsx-Raw_enrichment_results-Unnamed_1389
Caption: of the adjusted p-value of each term. See also Figure 8—source data 1 and **Figure 8—source data 2**  Enrichment results of the genes in the consensus module (colored ‘turquoise’)

Genes (156): RIMS4, CANT1, ATP6V0A1, CTIF, ZNF57, DACH1, FBXW8, ENTREP2, PALM, CYP24A1, PIM2, RRP1B, GNB5, CRB3, SULT4A1, KIAA0513, NFE2L1, BRCC3, UNC119, ZNF416, SV2B, HES7, SLX9, FTCD, GDI1, RUSF1, ZCCHC3, SIX4, NOS2, TRAPPC2, CCT8, ZNF649, OR7D2, SYT5, LDOC1, TMEM184B, CMTM4, RTN4R, IL17RA, GNG2, FBXO27, REPS2, SMARCA1, PABPC1L2A, FAAH2, EXOSC6, SYNGR3, IGFL4, SPPL2C, SEPTIN6, UBR7, ZNF814, SHANK3, SPNS2, PGAP3, RPAP1, NAV3, UBE2S, ZGLP1, NPHS1, CDIP1, TMPRSS6, ZNF493, PGBD4, EGLN2, STARD5, CDS2, CNTNAP1, PLD3, GNG13, RETREG3, ZNF304, DEPDC5, NDUFAF5, MEI1, ORC6, ZFP90, LYSMD4, GATD3, PPP2R1A, WNT3, PPFIA3, NIN, ZNF430, MSL3, PDK2, USP10, VPS39, LMO7, UBOX5, HLF, ADGRL1, ANKRD54, GABRA5, ARK2C, SNAP29, PCSK1N, VSIG10L, RAB11FIP3, ATP9A, ADAM21, TAF4B, TRAF3, P2RX5, AP1S2, PTPRT, SLC7A4, SHC2, VAPA, URB1, TSPYL2, NRIP1, ST13, BAIAP3, LRRC37B, SYNGR1, MCAT, HEATR3, RALBP1, KCNH4, NACC1, PAK3, SPIN3, METTL2A, RWDD2B, EPOP, ZNF134, L3MBTL2, CSNK2A2, CDC6, BLCAP, TMEM59L, ARSG, POLR2C, TADA2A, KCTD13, EIF3L, REXO1, MAPK8IP2, ASPHD2, NPIPA5, MED16, KIF23, MZT1, GRIPAP1, FSCN2, B4GALT5, UBXN6, DLG4, ZBTB7A, RASGRP1, WDHD1, NR2E3, ZFP3, SYN3, BOLA2
Column: elife-70779-fig8-data2.xlsx-Raw_enrichment_results-Unnamed_1390
Caption: of the adjusted p-value of each term. See also Figure 8—source data 1 and **Figure 8—source data 2**  Enrichment results of the genes in the consensus module (colored ‘turquoise’)

Genes (157): P2RX6, TLK2, ZNF74, R3HDM4, PCSK2, KIRREL2, MEX3B, PDXK, YWHAH, LARGE1, ST8SIA5, MAGEC3, CCDC120, GRIK1, ZNF714, SYAP1, ATP6V0A1, TXNDC16, EIF2AK4, MISP, SREBF2, KCNJ4, TUBB4A, KLF16, KRT23, UNKL, ABHD12B, TESC, UBL4A, TRPC5, SRSF6, RANGAP1, ZNF551, PSMD3, ARHGDIA, CHGB, MYO5A, TIPE1, GINS3, DNAJC28, MYBBP1A, EIF3L, EPN1, CREB3L3, CHIC1, ARL17A, GSE1, MSL1, PNMA8B, ASMTL, SAMD14, NSMCE3, NTHL1, HIPK4, L3MBTL2, RBFOX3, FDX2, BECN1, NNAT, UPF3B, MYCBP2, NRSN2, CYP2A6, KCND1, CDH3, KIAA0513, MADCAM1, TTC9, TTLL12, ACR, UBE2Z, MMD, KLF5, YBX2, KLHL26, ZNF208, TRO, IER2, ST8SIA2, MGRN1, NAPG, THAP10, ZFP64, ZNF749, PIGS, TMEM97, SPATA2, KCTD1, AMN, HPS4, AARS1, ZNF649, ZIK1, UTP14A, HDIP1, ELFN2, MZT1, FRMPD4, DYM, SLC16A8, GLRA2, ZNF106, MGAT3, DUSP14, VAPA, ZSCAN1, USP25, ZNF559-ZNF177, ZXDB, TMLHE, SLC1A6, CERS3, ZNF77, PIP4K2B, DOC2A, SENP8, TOX3, UNC79, NUP88, CAMKK1, KPNB1, COASY, SSTR2, BMERB1, SULT1A4, PIGQ, DOK4, GABRG3, SLC17A7, OTUD5, NHS, KRABD5, CBLN4, TUBG1, SLC38A6, SLC12A6, TMEM121B, PCNT, LRFN1, CACNA1H, TUBA8, PPP6R1, FBXO34, SYT1, YWHAB, PIM2, ZNF610, CA7, AIRE, PFAS, PNPLA3, FASTKD5, ADARB1, ZNF615, TMEM191C, RHBDL3, SPIN2B
Column: elife-70779-fig8-data2.xlsx-Raw_enrichment_results-Unnamed_1391
Caption: of the adjusted p-value of each term. See also Figure 8—source data 1 and **Figure 8—source data 2**  Enrichment results of the genes in the consensus module (colored ‘turquoise’)

Genes (157): AKAP8, ATP2A3, COG1, ZNF267, ASB2, TUBG2, DKC1, ZNF772, JOSD1, C17orf75, MAFG, CYP2A7, C16orf95, GOLGA8H, CDH2, KLF5, TUBG1, MLX, NAPG, AP1S2, PTGES3L, PKD1, XYLT2, TLE6, SHROOM2, ZNF528, CYB561, HCN2, LZTS3, CRTC1, MIEF1, TMEM191C, OBI1, CACNA1A, ZSCAN5B, ALOX15, BCAS4, PRMT1, ZC3H7B, LRRC57, TRIB3, LPCAT4, SLITRK4, SOCS7, ABCC1, SCARF2, CBX8, ZNF154, GOT2, PPP2R1A, KATNB1, PLPPR3, TBKBP1, GLYR1, ENTREP2, PTPRS, TOM1, ANKRD24, RPGRIP1L, PLCXD1, VMA12, TOX2, RAB40C, ZNF329, GSE1, NPIPB12, LBHD2, SPTBN4, CALM3, TRMT6, NR2E3, GPR137C, OTOGL, CHODL, ZNF615, MPPED1, TRIM9, MN1, ZNF493, RAI2, PARP6, HAP1, FBXO21, KISS1R, UCHL3, ZNF530, SEPTIN3, TMEM191B, TNFSF9, SPRY3, FAM174B, KCND1, TANGO6, ALDOC, RANGRF, PDXP, LRFN3, MAGIX, MAP3K9, ST3GAL2, AURKA, PEX26, SCML2, CFAP410, HDHD2, NETO2, ZNF91, CSNK1G2, PHOSPHO1, SLC16A8, BAIAP2L2, BFSP1, OTUD5, RANGAP1, LASP1, EFL1, GART, ARHGEF9, TLCD3B, TSHZ2, RAPGEFL1, SLC16A2, UBE2L3, PRPS2, PCBP3, COASY, NSF, TIMM50, MYO5B, BRSK1, SLC25A14, ZNF426, HTR2C, SLC35F4, CDC50B, ASB7, PARVB, NLGN2, PDE4A, ZXDB, GNAL, TTI1, MAGEH1, TIAM1, MSL1, TFE3, TPSB2, RFPL2, RHOXF1, NOG, TOMM34, BUB1B, TRPM2, RRAD, MYZAP, RPAIN, CLCN7
Column: elife-70779-fig8-data2.xlsx-Raw_enrichment_results-Unnamed_1392
Caption: of the adjusted p-value of each term. See also Figure 8—source data 1 and **Figure 8—source data 2**  Enrichment results of the genes in the consensus module (colored ‘turquoise’)

Genes (153): GDAP1L1, EIF5, RRP7A, LYSMD4, ZNF814, NAGPA, NOS1, PSMD11, SYN3, EPN3, CYP24A1, DGKE, RAB26, RASD2, CLTCL1, CBX4, POLR3F, RGS6, ZNF675, SULT4A1, SLC35G6, FAM222B, AFF2, CPT1C, PITPNM3, GJD2, CHRNA7, ZNF544, CTIF, LTBP4, USB1, TP53TG3D, JOSD1, LASP1NB, EPOP, USP51, ARMH4, MBD1, FBXO31, HAS3, ZSWIM4, CPEB1, CES4A, MAPK3, RLIM, ITFG1, GRIPAP1, YPEL1, MAZ, POLR2E, WNT3, AZU1, KLHL13, MAPK8IP3, SHISAL1, BTBD2, SENP8, KCNS1, SLC5A3, ZC3H7B, TMEM255A, MSL3, POLRMT, WIZ, LMO7, AMER1, OTUB2, C16orf95, ZNF28, SHD, CCDC120, ALDH1A2, HOMER3, RAE1, KCNJ4, VAC14, RHBDL1, BMP2, UCHL3, ZNF416, B9D2, ADSL, JPH3, SYT16, ZNF134, RUNDC1, ZNF610, MCOLN1, HAUS2, UBE2S, TRPM2, TEF, GLTPD2, GCAT, PPP2R1A, GNAL, TLE5, MPP1, CDKL5, CELF6, KLHL22, B4GALT6, SYNE4, LIN7A, COL6A1, RETREG3, NDFIP2, ADNP, BECN1, RAPGEFL1, SUMO3, DNAL4, CCR10, GOLGA8H, TUBA8, GNPNAT1, RAB37, SELENOV, ZFY, UBE2I, WIPF2, FTO, RBBP7, SCML2, SLC32A1, CDH8, MRPL10, DDRGK1, MLX, SAFB, UBE2G1, TM2D3, HUNK, NXPH3, NDEL1, DACT3, MPPE1, SARM1, XBP1, KLHL10, MYADML2, ZSCAN5A, TXNDC16, ASMTL, CDKN2D, NCAM2, KCNH6, CLTRN, CACNA1I, CSNK2A1, ZNF562, SYP, GPC3
Column: elife-70779-fig8-data2.xlsx-Raw_enrichment_results-Unnamed_1393
Caption: of the adjusted p-value of each term. See also Figure 8—source data 1 and **Figure 8—source data 2**  Enrichment results of the genes in the consensus module (colored ‘turquoise’)

Paper: PMC9005191 (part 114 of 167)
